Paper: PMC4672920
Gene lists read by software from the paper's tables and supplementary files (Rummagene). Names were converted to human gene symbols, whatever the organism studied; row order is not kept.

Column: pgen.1005689.s003.xlsx-KRT20-Unnamed_8
Caption: Global-LASSO model.Information about SNPs and CpGs associated with gene expression using LASSO with Global model for the discovery and replication phase.(XLSX)  Click here for additional data file
Genes (14): CDC6, EIF1, FKBP10, HAP1, JUP, KRT13, KRT14, KRT20, KRT36, NT5C3B, P3H4, RAPGEFL1, SMARCE1, THRA

Column: pgen.1005689.s003.xlsx-KRT20-Unnamed_9
Caption: Global-LASSO model.Information about SNPs and CpGs associated with gene expression using LASSO with Global model for the discovery and replication phase.(XLSX)  Click here for additional data file
Genes (15): FKBP10, GAST, JUP, KLHL10, KRT13, KRT16, KRT19, KRT222, KRT23, KRT25, KRT26, MSL1, NT5C3B, P3H4, WIPF2

Column: pgen.1005689.s003.xlsx-SAA1-Unnamed_10
Caption: Global-LASSO model.Information about SNPs and CpGs associated with gene expression using LASSO with Global model for the discovery and replication phase.(XLSX)  Click here for additional data file
Genes (10): GTF2H1, IGSF22, LDHA, MRGPRX2, PTPN5, SAA2, SAA4, SERGEF, TMEM86A, USH1C

Column: pgen.1005689.s003.xlsx-SAA1-Unnamed_11
Caption: Global-LASSO model.Information about SNPs and CpGs associated with gene expression using LASSO with Global model for the discovery and replication phase.(XLSX)  Click here for additional data file
Genes (9): CSRP3, LDHA, LDHC, MRGPRX2, MYOD1, PTPN5, SAA2, SAAL1, TMEM86A

Column: pgen.1005689.s003.xlsx-S100A2-Unnamed_10
Caption: Global-LASSO model.Information about SNPs and CpGs associated with gene expression using LASSO with Global model for the discovery and replication phase.(XLSX)  Click here for additional data file
Genes (15): AQP10, CHTOP, HAX1, IL6R, LCE1C, LCE3B, NPR1, NUP210L, PGLYRP4, S100A2, S100A7, S100A7A, SPRR2B, SPRR2G, SPRR3

Column: pgen.1005689.s003.xlsx-S100A2-Unnamed_11
Caption: Global-LASSO model.Information about SNPs and CpGs associated with gene expression using LASSO with Global model for the discovery and replication phase.(XLSX)  Click here for additional data file
Genes (15): AQP10, CFAP141, IL6R, INTS3, LCE1B, LCE3A, LELP1, S100A16, S100A6, S100A9, SHE, SNAPIN, SPRR1B, SPRR2E, TDRD10

Column: pgen.1005689.s003.xlsx-C15orf48-Unnamed_10
Caption: Global-LASSO model.Information about SNPs and CpGs associated with gene expression using LASSO with Global model for the discovery and replication phase.(XLSX)  Click here for additional data file
Genes (7): B2M, BLOC1S6, COXFA4L3, DUOXA1, EIF3J, SQOR, TRIM69

Column: pgen.1005689.s003.xlsx-TSPAN8-Unnamed_11
Caption: Global-LASSO model.Information about SNPs and CpGs associated with gene expression using LASSO with Global model for the discovery and replication phase.(XLSX)  Click here for additional data file
Genes (6): CNOT2, LGR5, PTPRB, PTPRR, TSPAN8, ZFC3H1

Column: pgen.1005689.s003.xlsx-FREM2-Unnamed_9
Caption: Global-LASSO model.Information about SNPs and CpGs associated with gene expression using LASSO with Global model for the discovery and replication phase.(XLSX)  Click here for additional data file
Genes (5): ALPL, COG6, FREM2, LHFPL6, STOML3

Column: pgen.1005689.s003.xlsx-CLIC6-Unnamed_10
Caption: Global-LASSO model.Information about SNPs and CpGs associated with gene expression using LASSO with Global model for the discovery and replication phase.(XLSX)  Click here for additional data file
Genes (6): CLIC6, CRYZL1, KCNE1, MRPS6, RCAN1, RUNX1

Column: pgen.1005689.s003.xlsx-CLIC6-Unnamed_11
Caption: Global-LASSO model.Information about SNPs and CpGs associated with gene expression using LASSO with Global model for the discovery and replication phase.(XLSX)  Click here for additional data file
Genes (6): ATP5PO, CLIC6, KCNE1, KCNE2, RCAN1, RUNX1

Column: pgen.1005689.s003.xlsx-MYBPC1-Unnamed_10
Caption: Global-LASSO model.Information about SNPs and CpGs associated with gene expression using LASSO with Global model for the discovery and replication phase.(XLSX)  Click here for additional data file
Genes (6): ANO4, GAS2L3, GNPTAB, IGF1, SLC5A8, SPIC

Column: pgen.1005689.s003.xlsx-MYBPC1-Unnamed_11
Caption: Global-LASSO model.Information about SNPs and CpGs associated with gene expression using LASSO with Global model for the discovery and replication phase.(XLSX)  Click here for additional data file
Genes (5): ANO4, CHPT1, MYBPC1, SPIC, UTP20

Column: pgen.1005689.s003.xlsx-TMEM45A-Unnamed_10
Caption: Global-LASSO model.Information about SNPs and CpGs associated with gene expression using LASSO with Global model for the discovery and replication phase.(XLSX)  Click here for additional data file
Genes (7): ABI3BP, CMSS1, COL8A1, DCBLD2, IMPG2, LNP1, TFG

Column: pgen.1005689.s003.xlsx-TMEM45A-Unnamed_11
Caption: Global-LASSO model.Information about SNPs and CpGs associated with gene expression using LASSO with Global model for the discovery and replication phase.(XLSX)  Click here for additional data file
Genes (5): CMSS1, IMPG2, NIT2, TMEM45A, TRMT10C

Column: pgen.1005689.s003.xlsx-SLC38A4-Unnamed_11
Caption: Global-LASSO model.Information about SNPs and CpGs associated with gene expression using LASSO with Global model for the discovery and replication phase.(XLSX)  Click here for additional data file
Genes (6): AMIGO2, PCED1B, RPAP3, SLC38A1, SLC38A4, SLC48A1

Column: pgen.1005689.s003.xlsx-ARHGEF35-Unnamed_11
Caption: Global-LASSO model.Information about SNPs and CpGs associated with gene expression using LASSO with Global model for the discovery and replication phase.(XLSX)  Click here for additional data file
Genes (7): CNTNAP2, FAM131B, NOBOX, OR2A12, OR2A5, OR2F1, TAS2R60

Column: pgen.1005689.s006.xlsx-SERPINB3-Unnamed_10; pgen.1005689.s001.xlsx-SERPINB3-Unnamed_10; pgen.1005689.s004.xlsx-SERPINB3-Unnamed_10
Caption: about the SNPs and/or CpGs mapped to these genes is provided as Supplementary Material (S1–**S6 Excel**)  Global-ENET model.Information about SNPs and CpGs associated with gene expression using ENET with Global model for the discovery and replication phase.(XLSX)  Click here for additional data file
Genes (6): HMSD, KDSR, PHLPP1, SERPINB2, SERPINB8, ZCCHC2

Column: pgen.1005689.s006.xlsx-SERPINB3-Unnamed_11; pgen.1005689.s001.xlsx-SERPINB3-Unnamed_11; pgen.1005689.s004.xlsx-SERPINB3-Unnamed_11
Genes (5): BCL2, CDH7, HMSD, KDSR, VPS4B

Column: pgen.1005689.s006.xlsx-MMP7-Unnamed_10
Genes (16): BIRC2, BIRC3, CEP126, CFAP300, DCUN1D5, DYNC2H1, MMP1, MMP10, MMP12, MMP13, MMP20, MMP3, MMP7, MMP8, PGR, YAP1

Column: pgen.1005689.s006.xlsx-MMP7-Unnamed_11
Genes (16): ANGPTL5, BIRC2, BIRC3, CFAP300, DCUN1D5, MMP1, MMP12, MMP13, MMP20, MMP27, MMP3, MMP7, MMP8, PDGFD, TMEM123, YAP1

Column: pgen.1005689.s001.xlsx-CEACAM6-Unnamed_10
Caption: about the SNPs and/or CpGs mapped to these genes is provided as Supplementary Material (**S1**)  SNP-LASSO model.Information about SNPs associated with gene expression using LASSO with SNP model for the discovery and replication phase.(XLSX)  Click here for additional data file
Genes (6): CEACAM4, CEACAM7, CYP2A13, CYP2S1, DMAC2, ERF

Column: pgen.1005689.s001.xlsx-CEACAM6-Unnamed_11
Genes (6): AXL, CEACAM5, CEACAM7, CYP2A13, CYP2B6, HNRNPUL1

Column: pgen.1005689.s001.xlsx-CRTAC1-Unnamed_10
Genes (9): ANKRD2, AVPI1, HPS1, LCOR, LOXL4, PGAM1, PYROXD2, SFRP5, SLIT1

Column: pgen.1005689.s001.xlsx-CRTAC1-Unnamed_11
Genes (9): ARHGAP19, C10orf62, GOLGA7B, HPSE2, MARVELD1, PYROXD2, R3HCC1L, ZDHHC16, ZFYVE27

Column: pgen.1005689.s001.xlsx-GSTT1-Unnamed_10
Genes (7): BCR, DERL3, GNAZ, IGL, MIF, PIWIL3, VPREB3

Column: pgen.1005689.s001.xlsx-SCCN1A-Unnamed_10
Genes (12): ANO2, ATN1, CD9, COPS7A, ING4, LPCAT3, NTF3, PIANP, PLEKHG6, SPSB2, VAMP1, VWF

Column: pgen.1005689.s001.xlsx-SCCN1A-Unnamed_11
Genes (11): ANO2, C1S, CD9, MLF2, MRPL51, NTF3, PIANP, PTMS, PTPN6, SCNN1A, VWF

Column: pgen.1005689.s011.docx-0-Unnamed_1
Caption: the gene selection with ENET and not with LASSO. These comparisons are shown in **S4 Table**  Comparison of the deviance, p-value and SNPs and/or CpGs detected by each model between LASSO and ENET methods.(DOCX)  Click here for additional data file
Genes (30): AIM2, ANXA10, ARHGEF35, CAPNS2, CLIC6, COXFA4L3, CRH, CRTAC1, CXCL17, FREM2, GSTT1, GTSF1, IGF2, JCHAIN, KRT20, MMP7, MSMB, MYBPC1, NLRP2, S100A2, S100A9, SAA1, SCNN1A, SERPINB4, SLC38A4, TCN1, TMEM45A, TRIM31, TSPAN8, UBD

Column: pgen.1005689.s004.xlsx-ANXA10-Unnamed_11
Caption: SNP-ENET model.Information about SNPs associated with gene expression using ENET with SNP model for the discovery and replication phase.(XLSX)  Click here for additional data file
Genes (5): ANXA10, CBR4, DDX60, PALLD, SH3RF1

Column: pgen.1005689.s004.xlsx-CEACAM6-Unnamed_10
Caption: SNP-ENET model.Information about SNPs associated with gene expression using ENET with SNP model for the discovery and replication phase.(XLSX)  Click here for additional data file
Genes (11): ACTMAP, CEACAM4, CEACAM6, CEACAM7, CYP2A13, CYP2F1, CYP2S1, DMAC2, DMRTC2, ERF, POU2F2

Column: pgen.1005689.s004.xlsx-CEACAM6-Unnamed_11
Caption: SNP-ENET model.Information about SNPs associated with gene expression using ENET with SNP model for the discovery and replication phase.(XLSX)  Click here for additional data file
Genes (13): AXL, CD79A, CEACAM3, CEACAM6, CEACAM7, CYP2A13, CYP2A6, CYP2B6, CYP2S1, HNRNPUL1, MIA, PAFAH1B3, ZNF526

Column: pgen.1005689.s004.xlsx-SERPINB4-Unnamed_10
Caption: SNP-ENET model.Information about SNPs associated with gene expression using ENET with SNP model for the discovery and replication phase.(XLSX)  Click here for additional data file
Genes (6): PHLPP1, SERPINB11, SERPINB5, SERPINB8, VPS4B, ZCCHC2

Column: pgen.1005689.s004.xlsx-SERPINB4-Unnamed_11
Caption: SNP-ENET model.Information about SNPs associated with gene expression using ENET with SNP model for the discovery and replication phase.(XLSX)  Click here for additional data file
Genes (5): BCL2, CDH7, KDSR, SERPINB12, SERPINB2

Column: pgen.1005689.s004.xlsx-GTSF1-Unnamed_10
Caption: SNP-ENET model.Information about SNPs associated with gene expression using ENET with SNP model for the discovery and replication phase.(XLSX)  Click here for additional data file
Genes (9): ATP5MC2, CALCOCO1, DCD, HOXC13, HOXC4, LACRT, MUCL1, NFE2, NPFF

Column: pgen.1005689.s004.xlsx-IGF2-Unnamed_10
Caption: SNP-ENET model.Information about SNPs associated with gene expression using ENET with SNP model for the discovery and replication phase.(XLSX)  Click here for additional data file
Genes (16): C11orf21, CARS1, CTSD, KRTAP5-3, KRTAP5-5, KRTAP5-6, LSP1, MRPL23, MUC5B, SLC67A1, TH, TNNI2, TNNT3, TRPM5, TSPAN32, TSSC4

Column: pgen.1005689.s004.xlsx-IGF2-Unnamed_11
Caption: SNP-ENET model.Information about SNPs associated with gene expression using ENET with SNP model for the discovery and replication phase.(XLSX)  Click here for additional data file
Genes (17): ASCL2, BRSK2, CARS1, CDKN1C, CTSD, IGF2, INS, KCNQ1, KRTAP5-5, KRTAP5-6, LSP1, MRPL23, NAP1L4, PHLDA2, PRR33, SYT8, TNNI2

Column: pgen.1005689.s004.xlsx-MMP7-Unnamed_10
Caption: SNP-ENET model.Information about SNPs associated with gene expression using ENET with SNP model for the discovery and replication phase.(XLSX)  Click here for additional data file
Genes (11): BIRC2, BIRC3, CEP126, DCUN1D5, MMP10, MMP12, MMP13, MMP20, MMP3, MMP7, YAP1

Column: pgen.1005689.s004.xlsx-MMP7-Unnamed_11
Caption: SNP-ENET model.Information about SNPs associated with gene expression using ENET with SNP model for the discovery and replication phase.(XLSX)  Click here for additional data file
Genes (11): BIRC2, CFAP300, DCUN1D5, MMP1, MMP12, MMP13, MMP20, MMP7, MMP8, PDGFD, TMEM123

Column: pgen.1005689.s004.xlsx-MSMB-Unnamed_10
Caption: SNP-ENET model.Information about SNPs associated with gene expression using ENET with SNP model for the discovery and replication phase.(XLSX)  Click here for additional data file
Genes (10): ASAH2, ASAH2B, C10orf53, CHAT, DRGX, ERCC6, MSMB, NCOA4, PGBD3, SLC18A3

Column: pgen.1005689.s004.xlsx-MSMB-Unnamed_11
Caption: SNP-ENET model.Information about SNPs associated with gene expression using ENET with SNP model for the discovery and replication phase.(XLSX)  Click here for additional data file
Genes (10): A1CF, C10orf53, CHAT, DRGX, ERCC6, MSMB, NCOA4, OGDHL, PGBD3, SGMS1

Column: pgen.1005689.s004.xlsx-TCN1-Unnamed_10
Caption: SNP-ENET model.Information about SNPs associated with gene expression using ENET with SNP model for the discovery and replication phase.(XLSX)  Click here for additional data file
Genes (27): DTX4, FAM111A, GLYATL1, GLYATL2, MRPL16, MS4A1, MS4A10, MS4A12, MS4A13, MS4A14, MS4A15, MS4A2, MS4A3, MS4A4A, MS4A4E, MS4A5, MS4A6A, MS4A6E, OOSP2, OR4D10, OR4D11, OR5A1, OR5A2, PATL1, PTGDR2, STX3, TCN1

Column: pgen.1005689.s004.xlsx-TCN1-Unnamed_11
Caption: SNP-ENET model.Information about SNPs associated with gene expression using ENET with SNP model for the discovery and replication phase.(XLSX)  Click here for additional data file
Genes (31): CCDC86, DTX4, FAM111B, GLYATL1, MPEG1, MS4A1, MS4A10, MS4A12, MS4A13, MS4A14, MS4A15, MS4A2, MS4A3, MS4A4A, MS4A4E, MS4A5, MS4A6A, MS4A6E, MS4A7, MS4A8, OOSP2, OR10V1, OR4D6, OR4D9, OR5A1, OR5A2, OSBP, PATL1, PTGDR2, TCN1, ZP1

Column: pgen.1005689.s005.xlsx-REN-Unnamed_6
Caption: CPG-ENET model.Information about CpGs associated with gene expression using ENET with CPG model for the discovery and replication phase.(XLSX)  Click here for additional data file
Genes (16): ATP2B4, BTG2, CNTN2, GOLT1A, KISS1, LAX1, MDM4, PIK3C2B, PLEKHA6, PPP1R15B, PRELP, RBBP5, REN, SNRPE, TMEM81, ZC3H11A

Column: pgen.1005689.s005.xlsx-NLRP2-Unnamed_6
Caption: CPG-ENET model.Information about CpGs associated with gene expression using ENET with CPG model for the discovery and replication phase.(XLSX)  Click here for additional data file
Genes (25): BRSK1, CDC42EP5, EPS8L1, IL11, KIR3DL3, KMT5C, LENG1, MBOAT7, NAT14, NCR1, NDUFA3, NLRP2, NLRP4, NLRP7, OSCAR, PPP1R12C, PTPRH, RPL28, SYT5, TFPT, TMEM86B, TTYH1, U2AF2, ZNF524, ZNF580

Column: pgen.1005689.s005.xlsx-CEACAM5-Unnamed_6
Caption: CPG-ENET model.Information about CpGs associated with gene expression using ENET with CPG model for the discovery and replication phase.(XLSX)  Click here for additional data file
Genes (17): ARHGEF1, AXL, B3GNT8, CD79A, CIC, CNFN, CYP2S1, EGLN2, ERF, HNRNPUL1, LIPE, MEGF8, MIA, POU2F2, RAB4B, TGFB1, ZNF574

Column: pgen.1005689.s005.xlsx-MSMB-Unnamed_6
Caption: CPG-ENET model.Information about CpGs associated with gene expression using ENET with CPG model for the discovery and replication phase.(XLSX)  Click here for additional data file
Genes (8): CHAT, ERCC6, MSMB, NCOA4, OGDHL, PGBD3, SGMS1, SLC18A3

Column: pgen.1005689.s005.xlsx-CRABP2-Unnamed_6
Caption: CPG-ENET model.Information about CpGs associated with gene expression using ENET with CPG model for the discovery and replication phase.(XLSX)  Click here for additional data file
Genes (27): ARHGEF11, ARHGEF2, BCAN, BGLAP, CCT3, CRABP2, ETV3, FCRL3, GON4L, HAPLN2, INSRR, IQGAP3, KHDC4, MEF2D, METTL25B, MRPL24, NAXE, NES, PAQR6, PMF1, PRCC, RIT1, SEMA4A, SH2D2A, SMG5, SYT11, TMEM79

Column: pgen.1005689.s002.xlsx-CEACAM7-Unnamed_6
Caption: CPG-LASSO model.Information about CpGs associated with gene expression using LASSO with CPG model for the discovery and replication phase.(XLSX)  Click here for additional data file
Genes (15): ARHGEF1, AXL, B3GNT8, CD79A, CEACAM7, CEACAM8, CYP2A13, CYP2S1, EGLN2, ERF, EXOSC5, RAB4B, TGFB1, ZNF526, ZNF574

Column: pgen.1005689.s002.xlsx-PIGR-Unnamed_6
Caption: CPG-LASSO model.Information about CpGs associated with gene expression using LASSO with CPG model for the discovery and replication phase.(XLSX)  Click here for additional data file
Genes (15): AVPR1B, C4BPA, C4BPB, CD34, CD46, CD55, CR2, IL10, IL20, IL24, LGTN, MAPKAPK2, PFKFB2, PIGR, RASSF5

Column: pgen.1005689.s002.xlsx-PLA2G2A-Unnamed_6
Caption: CPG-LASSO model.Information about CpGs associated with gene expression using LASSO with CPG model for the discovery and replication phase.(XLSX)  Click here for additional data file
Genes (8): AKR7A3, DDOST, KIF17, MRTO4, MUL1, NBL1, PLA2G2A, UBR4

Column: pgen.1005689.s002.xlsx-HMGCS2-Unnamed_6
Caption: CPG-LASSO model.Information about CpGs associated with gene expression using LASSO with CPG model for the discovery and replication phase.(XLSX)  Click here for additional data file
Genes (6): ADAM30, HMGCS2, HSD3B2, PHGDH, REG4, WARS2

Column: pgen.1005689.s002.xlsx-KRT5-Unnamed_6
Caption: CPG-LASSO model.Information about CpGs associated with gene expression using LASSO with CPG model for the discovery and replication phase.(XLSX)  Click here for additional data file
Genes (23): ANKRD33, EIF4B, ESPL1, KRT18, KRT2, KRT5, KRT6A, KRT6B, KRT7, KRT72, KRT78, KRT79, KRT82, KRT83, KRT85, KRT86, PCBP2, SLC61A1, SP1, SPRYD3, TAMALIN, TARBP2, TNS2

Column: pgen.1005689.s002.xlsx-C15orf48-Unnamed_6
Caption: CPG-LASSO model.Information about CpGs associated with gene expression using LASSO with CPG model for the discovery and replication phase.(XLSX)  Click here for additional data file
Genes (7): AFG2B, B2M, DUOX2, GATM, SLC28A2, SORD, TERB2

Column: pgen.1005689.s002.xlsx-KRT13-Unnamed_6
Caption: CPG-LASSO model.Information about CpGs associated with gene expression using LASSO with CPG model for the discovery and replication phase.(XLSX)  Click here for additional data file
Genes (8): CNP, HCRT, KAT2A, KRT14, KRT15, KRT20, KRT36, KRTAP4-4

Column: pgen.1005689.s002.xlsx-SCNN1A-Unnamed_6
Caption: CPG-LASSO model.Information about CpGs associated with gene expression using LASSO with CPG model for the discovery and replication phase.(XLSX)  Click here for additional data file
Genes (24): ACRBP, ATN1, C1R, C1S, CD27, CD4, CD9, CDCA3, COPS7A, GNB3, ING4, LAG3, MLF2, MRPL51, NTF3, P3H3, PEX5, PHB2, PTPN6, SCNN1A, SPSB2, TAPBPL, VAMP1, VWF

Column: pgen.1005689.s002.xlsx-S100A9-Unnamed_6
Caption: CPG-LASSO model.Information about CpGs associated with gene expression using LASSO with CPG model for the discovery and replication phase.(XLSX)  Click here for additional data file
Genes (10): AQP10, CHTOP, GATAD2B, HAX1, ILF2, LCE4A, S100A3, S100A5, S100A9, SNAPIN

Column: pgen.1005689.s002.xlsx-CTSE-Unnamed_6
Caption: CPG-LASSO model.Information about CpGs associated with gene expression using LASSO with CPG model for the discovery and replication phase.(XLSX)  Click here for additional data file
Genes (10): C4BPB, CDK18, CTSE, ELK4, IKBKE, IL24, LGTN, PFKFB2, RASSF5, SLC45A3

Column: pgen.1005689.s002.xlsx-AIM2-Unnamed_6
Caption: CPG-LASSO model.Information about CpGs associated with gene expression using LASSO with CPG model for the discovery and replication phase.(XLSX)  Click here for additional data file
Genes (8): ACKR1, AIM2, CADM3, CD1E, CFAP45, KCNJ10, SLAMF9, SPTA1

Column: pgen.1005689.s002.xlsx-OLFM4-Unnamed_6
Caption: CPG-LASSO model.Information about CpGs associated with gene expression using LASSO with CPG model for the discovery and replication phase.(XLSX)  Click here for additional data file
Genes (7): CNMD, NEK3, OLFM4, PCDH8, SUGT1, THSD1, VPS36

Column: pgen.1005689.s002.xlsx-MSMB-Unnamed_6
Caption: CPG-LASSO model.Information about CpGs associated with gene expression using LASSO with CPG model for the discovery and replication phase.(XLSX)  Click here for additional data file
Genes (7): CHAT, ERCC6, MSMB, NCOA4, OGDHL, PGBD3, SLC18A3

Column: pgen.1005689.s002.xlsx-TNNT3-Unnamed_6
Caption: CPG-LASSO model.Information about CpGs associated with gene expression using LASSO with CPG model for the discovery and replication phase.(XLSX)  Click here for additional data file
Genes (12): ASCL2, BRSK2, CDKN1C, DUSP8, IGF2, KCNQ1, LSP1, PHLDA2, SLC67A1, TNNI2, TNNT3, TSSC4

Column: pgen.1005689.s012.docx-0-Unnamed_0
Caption: the explanation could be the existence of an interaction effect between SNPs and CpGs (**S5 Table**)  Comparison of genes selected by each model (SNP, CpG and Global model) using LASSO.(DOCX)  Click here for additional data file
Genes (33): AGMO, AIM2, ALDH7A1, ANXA10, ARHGEF35, BHMT, C3, CAPNS2, CEACAM5, CEACAM6, CEACAM7, CLIC6, FCGR3A, GSTM1, HMGCS2, IGF2, JCHAIN, KRT13, KRT5, LCN2, MSMB, NLRP2, PIGR, PLA2G2A, PTN, S100A8, SAA2, SERPINB3, SERPINB4, SLC38A4, TCN1, TMEM45A, UBD
